Paper: PMC13722065 (part 2 of 2)
Source: Rummagene, which extracts columns of genes from supplementary tables. Genes are given as human symbols even where the study used another organism, and not in the table's order.

Column: mmc7.xlsx-Top100_up_in_OC_vs_OB-Unnamed_1
Genes (98): A2M ABHD11 AFP AGRN AK5 ALDH18A1 ALDH2 ALDH6A1 APOM APOOL ARG2 ASNS ASPH ATAD3A ATP5F1A ATP5F1B ATP5F1C ATP5ME ATP5MK ATP5PB ATP5PD BMP1 BMP4 CCDC47 CCN1 CISD1 COL12A1 COL1A2 COX6C DECR1 DLST EDIL3 EMC7 EMILIN3 F5 FAT1 FAT3 FBLN2 GCDH GFM1 GLS GPX7 IDH2 ITIH2 ITIH3 LRRC17 LTF LUM MATN2 MFGE8 MKI67 MRPL1 MRPL21 MRPL23 MRPL38 MRPL4 MRPL44 MRPL46 MRPS31 NDUFA6 NDUFAF3 NDUFB9 NDUFS3 NIPSNAP1 NOTUM PANX3 PC PCOLCE PDP1 PEX14 PI15 PLCD1 POLDIP2 PRELP QRSL1 RFC1 RIOK1 SEMA3B SERPINC1 SERPINE2 SLC25A13 SLC25A24 SLC25A25 SRPRA STOML2 THBS1 THBS2 TIMM22 TMEM63A TMLHE TOMM22 TUFM UQCRB UQCRC1 UQCRC2 WARS2 WNT11 ZBTB2

Column: mmc7.xlsx-Top100_up_in_OB_vs_OC-Unnamed_1
Genes (97): AKT1S1 ANP32B APEH ARNT ASRGL1 ATOX1 BIN1 BOD1 BRD4 BROX CAB39 CDC42EP4 CFDP1 CNN3 CYRIB DBI DCTPP1 DFFA EEA1 EFHD2 FAU FLYWCH2 GLRX GOT1 HDGF HEBP2 HMGB3 HYPK IAH1 IPO9 IRF2BP2 IRGQ JPT1 KLC2 LBH LEO1 LGMN LRRFIP1 MAGEA9 MEF2D METTL1 NASP NCKAP1 NHERF1 NOP53 NRDC NSFL1C NUCKS1 PCDHGA7 PDAP1 PDCL3 PDLIM1 PEBP1 PFDN6 PGM2 PGP POMP PPP1R14B PSMB5 PSMB6 PSMB7 RANBP3 RPL10A RPL19 RPL22 RPL29 RPL35 RPL36 RPL7 RRM2 RRP15 SCAF8 SEPHS1 SEPTIN6 SH3BGRL SLAIN2 SNX15 SRRM2 SRSF1 STAM STMN1 SUMO2 SZRD1 TALDO1 TBC1D5 TMSB10 TMSB4X TRIR TXLNG TXNRD1 UBE2R2 UFM1 UNK WASF2 WBP11 WIPF1 ZRANB2

Column: mmc7.xlsx-IM_vs_OB-Unnamed_1
Genes (1564): A2M AAGAB ABCB6 ABCD3 ABCF3 ABHD10 ABHD11 ABRAXAS2 ACAA2 ACADS ACADVL ACAT2 ACBD3 ACIN1 ACOT13 ACOT9 ACOX1 ACP1 ACSS2 ACTL6A ACTR2 ACTR3 ACYP1 ADAM10 ADD3 ADH5 ADISSP ADPRS AFAP1 AFG2B AFP AGFG1 AGL AGO2 AGRN AGTRAP AHCY AHCYL1 AHDC1 AHNAK AIDA AIMP2 AK1 AK3 AK5 AKR1A1 AKR1B1 AKT1S1 ALAD ALDH18A1 ALDH1B1 ALDH2 ALDH6A1 ALG2 ALKBH4 ALKBH5 ALYREF ANGEL2 ANKLE2 ANKMY2 ANKZF1 ANP32B ANXA1 ANXA4 AP1B1 AP1G1 AP2A1 AP2B1 AP3D1 AP3S1 APEH APMAP APOA1 APOC3 APOE APOOL APPL1 AQR ARCN1 ARF5 ARG2 ARHGAP1 ARHGAP5 ARHGEF12 ARID1A ARIH2 ARL8A ARMCX3 ARNT ARPC1A ARPC1B ARPC2 ARPC5 ARSA ARSB ASF1A ASNS ASPH ASRGL1 ATAD3A ATG16L1 ATG3 ATOX1 ATP1A1 ATP1B3 ATP2C1 ATP5F1A ATP5F1B ATP5F1C ATP5F1D ATP5ME ATP5MK ATP5PB ATP5PD ATP5PF ATP5PO ATP6V1B2 ATRIP ATXN10 ATXN2L ATXN7L3B AUH AUP1 BAG3 BAG6 BASP1 BAX BCAM BCL2L1 BID BIN1 BLOC1S6 BMP1 BMP4 BMS1 BOD1 BOLA1 BOP1 BORCS6 BRD4 BRIX1 BRK1 BRMS1L BROX BTAF1 BTD BTN2A1 BUB3 BUD13 C11orf68 C1D C1QBP C4BPA CAB39 CACNG6 CACYBP CADM1 CALU CAMK1D CAMK2D CAND1 CAP1 CAPN2 CAPZA1 CAPZA2 CAPZB CARHSP1 CARS2 CASP2 CASP3 CASP7 CAT CBR1 CBX1 CBX3 CBX5 CBX8 CCAR1 CCDC12 CCDC124 CCDC134 CCDC47 CCDC50 CCDC6 CCDC93 CCN1 CCNT1 CCS CCT2 CCT6A CCT8 CD276 CD2AP CD47 CD58 CD9 CDC26 CDC42EP1 CDC42EP4 CDK2 CDK5 CDK9 CDKAL1 CDKN2AIP CEBPB CEBPG CENPB CENPC CFAP20 CFDP1 CFL2 CGGBP1 CGREF1 CHAC2 CHCHD3 CHCHD5 CHD1 CHM CHMP5 CHP1 CIAO2B CISD1 CKAP4 CKAP5 CKM CKMT1A CLIC1 CLIC4 CLINT1 CLPTM1 CLPX CLTA CLTB CLUH CMAS CMSS1 CNDP2 CNN3 CNOT1 CNOT9 CNP CNPY3 COA4 COA7 COIL COL11A1 COL12A1 COL14A1 COL18A1 COL1A2 COL5A1 COLEC12 COLGALT1 COMMD1 COMMD2 COPB1 COPE COPG1 COPG2 COPS6 COPS7A CORO1B COTL1 COX4I1 COX5B COX6B1 COX6C COX7A2 COX7A2L CPE CPNE3 CPSF1 CPSF2 CPSF3 CPT1A CRK CRKL CROCC CRTAP CRTC1 CRYBG1 CRYZ CS CSE1L CSPG4 CSRP1 CSTB CSTF1 CSTF3 CTBS CTNNBL1 CTR9 CTSA CTTN CTTNBP2NL CUL3 CWC22 CXADR CYB5A CYBRD1 CYC1 CYCS CYRIB DAB2 DAG1 DAPK3 DAXX DBI DCAF1 DCAF13 DCPS DCTN3 DCTN4 DCTPP1 DDAH1 DDAH2 DDI2 DDOST DDRGK1 DDX17 DDX18 DDX27 DDX41 DDX47 DDX54 DDX6 DECR1 DENR DERPC DFFA DHFR DHRS4 DHX29 DHX30 DHX38 DHX8 DHX9 DIDO1 DIP2B DLD DLST DNAJA1 DNAJA2 DNAJA3 DNAJB2 DNAJB4 DNAJC10 DNAJC3 DNAJC5 DNLZ DNPH1 DPH5 DPP7 DPYSL4 DPYSL5 DRG1 DSTN DTD1 DTX3L DUS3L DUSP3 DYNC1I2 DYNLL2 DYNLRB1 EBNA1BP2 ECH1 ECHS1 ECI1 ECI2 ECM1 EDC4 EDF1 EDIL3 EEA1 EEF1B2 EEF1G EFHD2 EFR3A EHD4 EIF2B1 EIF2B3 EIF2B4 EIF2S2 EIF3A EIF3D EIF3J EIF3M EIF4A2 EIF4A3 EIF4G3 EIF5A EIF5B ELF1 ELP2 ELP5 EMC2 EMC7 EMILIN1 EMILIN3 EML4 ENDOG ENO2 ENO3 ENPP4 ENTPD3 EPB41L5 EPDR1 EPN1 EPS8 ERAP1 ERI3 ESD ESYT1 ESYT2 ETF1 ETFB EXD2 EXOC1 EXOC4 EXOSC10 EXOSC7 EXOSC9 EZR F5 FABP3 FABP5 FAF1 FAF2 FAH FAHD1 FAM120A FAM177A1 FAM3C FARP2 FAT1 FAT3 FAU FBLN1 FBLN2 FBN2 FH FHL1 FHL3 FKBP10 FKBP3 FKBP4 FKBP9 FLII FLNA FLNC FLOT2 FLYWCH2 FN1 FOSL2 FOXJ2 FOXK1 FRMD6 FSCN1 FSTL1 FTSJ3 FUCA2 FUNDC2 FXYD6 GAA GABPA GADD45GIP1 GALNS GANAB GAR1 GBA1 GBP1 GBP2 GCC1 GCDH GDI1 GDI2 GEMIN5 GEMIN6 GET4 GFM1 GGA1 GGT7 GJA1 GLIS1 GLMN GLO1 GLRX GLRX3 GLRX5 GLS GMDS GMEB2 GMFB GNL3 GNL3L GNPDA1 GOLGA5 GOLIM4 GOLPH3 GOT1 GOT2 GPATCH11 GPC1 GPC4 GPD2 GPI GPKOW GPNMB GPR107 GPS1 GPSM1 GPX7 GRB2 GRPEL1 GSN GSR GSTO1 GSTP1 GTF2A1 GTF2A2 GTF2H1 GTF3C4 GTF3C6 GTPBP1 GTPBP4 GUSB H1-10 H1-5 H2AC21 H6PD HACD3 HAPLN1 HAT1 HDAC3 HDDC2 HDGF HDHD5 HEBP2 HIBADH HINT1 HINT2 HIRA HMGA1 HMGB3 HMGCL HNRNPA0 HNRNPH3 HNRNPLL HNRNPM HPF1 HPRT1 HS2ST1 HSD17B10 HSD17B11 HSDL1 HSDL2 HSF1 HSP90AA1 HSP90AB1 HSPA13 HSPA1L HSPA4 HSPB8 HSPG2 HSPH1 HTATIP2 HTATSF1 HUWE1 HYPK IAH1 IARS2 IDH1 IDH2 IFI16 IFITM5 IFT25 IGF2BP2 IGF2BP3 IGF2R IGSF8 IKBIP ILF2 IMMT IMP3 IMPA1 INA INPPL1 INTS1 INTS2 INTS5 INTS7 IPO7 IPO9 IRF2BP2 IRF2BPL IRGQ ISCU ITGA4 ITGAE ITGB1 ITIH2 JMJD6 JPT1 KANK2 KARS1 KATNAL1 KCMF1 KDM3B KGD4 KIAA1217 KIDINS220 KLC2 KLC4 KPNA2 KRI1 KTN1 LACTB LACTB2 LAMA4 LAMB1 LAMB2 LAMC1 LAMP1 LAMTOR1 LAMTOR2 LAMTOR3 LANCL1 LBH LDB1 LDHA LDHB LEO1 LETM1 LGALS1 LGALS3 LGALS3BP LIG3 LIMD1 LIN7C LLPH LMAN1 LMAN2 LMNB1 LMNB2 LNPK LRP1 LRRC15 LRRC40 LRRC47 LRRC59 LRRFIP1 LRRFIP2 LSM12 LSM14B LSM2 LSM7 LTA4H LTF LUM LUZP1 LYPLA1 LYRM2 LYSMD2 LZIC LZTS1 MAFG MAGEA1 MAGEA9 MAGEC2 MAN1A1 MAN1B1 MAN2A1 MAN2B1 MAN2B2 MAPK1 MAPRE1 MAPRE2 MARCHF5 MARCKS MARCKSL1 MAT2A MATN2 MAVS MCAM MCM2 MCM6 MCM7 MDC1 MDH2 MDN1 ME1 MECP2 MED11 MED15 MED18 MED20 MED25 MED4 MEF2D MELTF MEPCE METTL1 METTL16 METTL2B MEX3A MFAP1 MFGE8 MFN1 MFSD1 MGST2 MIA2 MIB2 MICOS13 MIER1 MIX23 MKI67 MLLT1 MMP14 MMUT MOCS2 MON2 MORC2 MOV10 MPDU1 MRC2 MRGBP MRPL1 MRPL11 MRPL12 MRPL14 MRPL21 MRPL22 MRPL23 MRPL24 MRPL27 MRPL38 MRPL4 MRPL40 MRPL41 MRPL44 MRPL46 MRPL50 MRPL53 MRPL54 MRPL9 MRPS15 MRPS16 MRPS18A MRPS24 MRPS30 MRPS31 MRPS34 MRPS6 MRRF MRTO4 MSH2 MSRB3 MT-CO2 MTA1 MTA2 MTAP MTHFD2 MTPN MTX1 MTX2 MVB12B MXRA8 MYH9 MYL9 MYLK MYO18A MYO1C NAA16 NAB2 NACC1 NAGLU NAP1L5 NASP NAT10 NAXD NCAPD2 NCAPG NCBP1 NCBP3 NCK2 NCOA3 NCOR1 NCOR2 NDRG3 NDUFA12 NDUFA13 NDUFA2 NDUFA6 NDUFA8 NDUFAB1 NDUFAF2 NDUFAF3 NDUFB1 NDUFB11 NDUFB3 NDUFB4 NDUFB5 NDUFB8 NDUFB9 NDUFS3 NDUFS4 NDUFS5 NDUFS6 NDUFS7 NDUFV2 NDUFV3 NEDD1 NEDD8 NFS1 NFU1 NFYB NHERF1 NHERF2 NIBAN1 NIBAN2 NID1 NIFK NIPSNAP1 NIPSNAP3A NIT1 NLN NMI NMRAL1 NNMT NOC2L NOC3L NOC4L NOP16 NOP2 NOP53 NPC1 NPEPPS NPM3 NPTN NQO2 NRBP1 NRDC NRP2 NSA2 NSD2 NSDHL NSFL1C NSMCE1 NSUN2 NT5C2 NT5C3A NT5DC2 NT5DC3 NUCKS1 NUDC NUDT14 NUDT19 NUDT5 NUMBL NUP107 NUP133 NUP188 NUP205 NUP210 NUP35 NUP37 NXN OAT OGFOD3 OPTN ORC2 ORC3 OSBPL5 OSTF1 OXCT1 OXR1 OXSM OXSR1 P3H1 P3H3 P4HA2 PACSIN3 PAF1 PAFAH1B2 PAK1 PAK2 PALM2AKAP2 PANX3 PAPSS1 PARD6B PARP1 PAWR PBK PBXIP1 PC PCBD1 PCBD2 PCIF1 PCNP PCOLCE PCYOX1 PDAP1 PDCD4 PDCL PDCL3 PDE12 PDF PDHA1 PDHB PDIA5 PDIA6 PDLIM1 PDLIM4 PDP1 PDS5A PDXDC1 PDXP PDZD11 PEBP1 PEF1 PES1 PEX11B PEX14 PFDN2 PFDN5 PFDN6 PFKL PFN2 PGAM1 PGAM5 PGD PGGT1B PGK1 PGM2 PGP PHACTR4 PHF10 PHLDB1 PHOSPHO1 PHRF1 PI15 PICALM PIN1 PIN4 PIR PITPNB PJA1 PLA2G4A PLBD2 PLCB3 PLCD1 PLCG1 PLEC PLEKHF2 PLEKHO2 PLIN3 PLOD1 PLOD3 PLPBP PLS3 PLXNB2 PM20D2 PMPCB PNN PNPLA8 PNPT1 POGLUT1 POLD3 POLDIP2 POLE4 POLR1B POLR1D POLR2A POLR2I POLR3D POMP PON2 POP1 POP7 PPA1 PPA2 PPAT PPIL4 PPM1A PPM1G PPME1 PPP1CA PPP1R13L PPP1R14B PPP1R18 PPP1R9B PPP2R5E PPP4C PPP4R1 PPP4R4 PPP6C PPP6R1 PRDX1 PRDX2 PRDX3 PRDX6 PRELP PRKAA1 PRKCA PRKCI PRKDC PRMT1 PRPF31 PRPF38B PRPF39 PRPF6 PRRC1 PRRC2B PRXL2A PSAT1 PSMA3 PSMA5 PSMA7 PSMB1 PSMB2 PSMB3 PSMB4 PSMB5 PSMB6 PSMB7 PSMB8 PSMC1 PSMC2 PSMC4 PSMD11 PSMD14 PSMD2 PSMD3 PSMD5 PSMD7 PSMD8 PSME1 PSME2 PSMG1 PSMG3 PSMG4 PTGDS PTGES3 PTPN1 PTRH2 PTRHD1 PUM3 PURA PUS7 PVR PWP2 PXN PYGB PYGL PYGO2 QNG1 QSOX1 QSOX2 RAB11B RAB21 RAB23 RAB24 RAB2A RAB31 RAB32 RAB33B RAB34 RAB5A RAB5B RAB6A RAB9A RABGAP1 RABGEF1 RABGGTB RAD23B RANBP3 RANBP9 RANGAP1 RAP2B RBFOX2 RBM10 RBM12 RBM14 RBM15 RBM15B RBM25 RBM4 RBM8A RBMS2 RCC1 RCC2 RCN1 RCN3 RCOR1 RDH11 RECQL REL RER1 REXO2 RFC1 RFX1 RGS19 RHEB RING1 RIOK1 RIOX1 RNASEH2A RNASEH2C RNF2 RNF214 RNF25 RNF40 RO60 RPA3 RPAP3 RPL10A RPL13 RPL19 RPL21 RPL22 RPL23A RPL24 RPL27A RPL29 RPL31 RPL32 RPL34 RPL35 RPL35A RPL36 RPL37A RPL38 RPL5 RPL6 RPL7 RPN1 RPN2 RPRD2 RPS11 RPS13 RPS14 RPS18 RPS21 RPS23 RPS24 RPS25 RPS26 RPS27 RPS27L RPS28 RPS4X RPS6KB1 RPS8 RPS9 RRBP1 RRM2 RRM2B RRP1 RRP15 RRP1B RRP36 RRP9 RRS1 RSBN1 RSL24D1 RSU1 RTF1 RTL8C RTN1 RTN3 RTN4 RUVBL1 RUVBL2 S100A11 S100A13 S100A4 S100A6 SAMM50 SARS1 SCAF1 SCARB1 SCCPDH SCIN SCO1 SCP2 SCPEP1 SCRN1 SDC1 SDC2 SDC4 SDCBP SDF2L1 SEC11A SEC22B SEC23A SEC24A SEC24B SEC61B SEC63 SELENON SEMA3B SENP3 SEPHS1 SEPTIN10 SEPTIN6 SEPTIN9 SERPINC1 SERPINE2 SERPINI1 SETD3 SETD7 SF3A2 SF3B1 SF3B6 SFPQ SFSWAP SFXN1 SGCD SGSH SH2B2 SH3BGRL SH3BGRL3 SH3GL1 SH3GLB1 SH3GLB2 SH3PXD2B SHMT1 SIAE SLAIN2 SLC12A2 SLC12A4 SLC12A9 SLC1A4 SLC1A5 SLC25A1 SLC25A11 SLC25A12 SLC25A13 SLC25A24 SLC25A25 SLC25A3 SLC25A5 SLC25A6 SLC30A6 SLC34A3 SLC35A4 SLC35B2 SLC38A10 SLC5A6 SLC7A1 SLC7A5 SLIRP SLIT1 SMAD1 SMARCA5 SMC1A SMC2 SMC3 SMC5 SMG9 SMIM20 SMTN SNAP29 SND1 SNIP1 SNRNP200 SNRNP27 SNRPD3 SNRPF SNTB1 SNTB2 SNU13 SNX12 SNX17 SNX18 SNX30 SNX5 SNX6 SOD1 SOD2 SON SORD SPAG9 SPANXB1 SPARC SPART SPATS2 SPC24 SPCS3 SPEN SPOUT1 SPRYD4 SPTAN1 SPTBN1 SPTLC1 SQLE SRI SRP68 SRP72 SRPRA SRPRB SRPX SRRM2 SRSF1 SRSF10 SRSF11 SRSF2 SRSF5 SRSF6 SRSF7 SSBP1 SSR3 SSR4 SSRP1 STAM STAM2 STARD7 STEAP3 STIP1 STK10 STK11IP STK24 STK26 STMN1 STOML2 STRAP STRBP STRN STRN3 STT3A STT3B STUB1 STX7 SUB1 SUGT1 SUOX SUPT16H SUPT4H1 SUPT5H SUPT6H SURF6 SYAP1 SYNGR1 SYNM SZRD1 TAB1 TALDO1 TANC1 TANC2 TAOK2 TARS1 TBC1D13 TBC1D4 TBC1D5 TBC1D9B TBCA TBCC TBL1XR1 TBL3 TBX2 TCEA1 TCF7 TDRKH TENM3 TFAP4 TFDP1 TGFBRAP1 TGOLN2 THBS1 THBS2 THOC1 THUMPD1 TIAL1 TIMM10 TIMM10B TIMM13 TIMM22 TIMM8A TIMM8B TIMM9 TIMP2 TIPRL TKT TLE5 TLN1 TM9SF2 TM9SF3 TMED10 TMED4 TMED8 TMED9 TMEM11 TMEM115 TMEM119 TMEM123 TMEM192 TMEM230 TMEM43 TMEM63A TMEM87A TMLHE TMOD3 TMPO TMSB10 TMSB4X TMX1 TMX3 TMX4 TOMM20 TOMM22 TOMM40 TOMM5 TOMM6 TOMM70 TOR1A TOR1AIP2 TOR1B TOR2A TP53BP1 TPI1 TPM2 TPMT TPRKB TPST1 TRA2A TRA2B TRAP1 TRAPPC1 TRIM25 TRIM26 TRIM27 TRIM28 TRIM3 TRIP6 TRIR TRMT5 TRMT6 TRNAU1AP TRUB1 TSC22D1 TSC22D4 TSFM TSN TTC4 TUBB2B TUFM TXLNA TXLNG TXN TXN2 TXNDC16 TXNDC9 TXNRD1 TXNRD2 U2AF1 UAP1L1 UBE2I UBE2K UBE2M UBE2O UBE2R2 UBQLN2 UBR4 UBR5 UBXN4 UBXN7 UFC1 UFD1 UFL1 UGGT1 UGGT2 UNC45A UNC5B UNK UPF1 UQCC2 UQCC3 UQCR10 UQCRB UQCRC1 UQCRC2 UQCRFS1 UQCRQ USO1 USP11 USP15 USP33 USP36 USP47 USP48 USP5 UTP20 UTP6 VAPB VAV2 VBP1 VCL VDAC1 VDAC3 VMA21 VPS13C VPS26A VPS26C VPS29 VPS35 VPS36 VPS4B VSNL1 VTI1B VTN WARS1 WARS2 WASF2 WASL WBP11 WDHD1 WDR11 WDR12 WDR13 WDR3 WDR33 WDR4 WDR48 WDR5 WDR75 WIPF1 WNT11 XPO5 XPO7 XRCC5 XRCC6 XRN2 XTBD1 XXYLT1 YEATS2 YIPF4 YIPF5 YTHDC1 YTHDF2 YTHDF3 YWHAB YWHAE YWHAG YWHAH YWHAQ ZBTB2 ZC3H18 ZC3H7B ZC3HAV1L ZFP36L1 ZFYVE16 ZHX1 ZMPSTE24 ZMYM2 ZNF143 ZNF148 ZNF281 ZNF318 ZNF579 ZNF593 ZNF638 ZNHIT6 ZPR1 ZRANB2

Column: mmc7.xlsx-Top100_up_IM_vs_OB-Unnamed_1
Genes (99): ABHD10 ABHD11 ACADS AGRN ALDH18A1 ALDH1B1 ALDH2 APOOL ATAD3A ATP5F1A ATP5F1B ATP5F1C ATP5ME ATP5PB ATP5PD AUH BMP4 CISD1 CKMT1A COL1A2 COX5B COX6C CYC1 DECR1 DLST DNAJA3 EMC7 EMILIN3 ENTPD3 FABP3 FAHD1 FBLN2 FH GCDH GFM1 GLRX5 GLS GPNMB GPX7 GTF2H1 IDH2 ITGAE ITIH2 KGD4 LETM1 MFGE8 MMUT MRPL1 MRPL21 MRPL23 MRPL38 MRPL4 MRPL44 MRPL46 MRPS16 MRPS31 MTHFD2 NDUFA6 NDUFAF3 NDUFB9 NDUFS3 NFS1 NID1 NIPSNAP1 OXSM PDHA1 PDP1 PEX14 PI15 PLCD1 POLDIP2 PRELP RFC1 RIOK1 SDC2 SEMA3B SERPINE2 SLC25A13 SLC25A24 SLC25A25 SLC25A3 SLC7A1 SPARC SRPRA SRSF6 STOML2 THBS1 THBS2 TIMM22 TMEM63A TMLHE TOMM22 TUFM UQCRB UQCRC1 UQCRC2 UQCRFS1 WARS2 WNT11

Column: mmc7.xlsx-Top100_up_OB_vs_IM-Unnamed_1
Genes (96): ALAD ANP32B ATOX1 BAG6 BIN1 BOD1 BROX CAB39 CASP7 CBX5 CD2AP CDC42EP4 CFAP20 CFDP1 CNN3 CTTNBP2NL DPYSL4 EEA1 EFHD2 FAU GLRX GRB2 H1-10 HMGB3 HTATSF1 JPT1 KLC2 KRI1 LANCL1 LBH LEO1 LRRFIP1 LSM14B MAGEA9 MLLT1 MRTO4 NASP NCAPG NHERF1 NIBAN2 NOP53 NRDC NT5C2 NUCKS1 OXR1 PAF1 PAWR PDLIM1 PLEKHF2 POP1 PPAT PPP1R14B PSMB2 PSMB5 PSMG1 RPL10A RPL13 RPL19 RPL22 RPL29 RPL34 RPL35 RPL36 RPL6 RPL7 RPS11 RPS13 RPS8 RPS9 RRM2 RRM2B RRP15 RRP1B RTF1 SEPTIN10 SH3BGRL3 SNAP29 SNRNP27 SRSF2 STAM STMN1 SUPT5H SYAP1 SZRD1 TBC1D5 TBCA TMSB10 TMSB4X TRIM25 UBE2R2 WASF2 WASL WBP11 ZC3H18 ZFP36L1 ZRANB2

Column: mmc7.xlsx-OC_vs_IM-Unnamed_1
Genes (636): A2M ABCF3 ABRAXAS2 ACAA2 ACLY ACOT11 ACOT7 ACYP1 ADAM10 ADAM15 ADPRS AFP AHDC1 AIFM2 AKR1B1 ANAPC10 ANGPTL2 ANKFY1 ANXA4 AP3M1 APEH API5 APOA1 APOE APOM ARF5 ARG2 ARHGAP1 ARL2 ARSB ASCC3 ASF1A ASH2L ASNS ASRGL1 ATAD2 ATAD3A ATOX1 ATP5F1A ATP5F1C ATP5ME ATP5PD ATRIP B4GAT1 BASP1 BAZ1A BAZ1B BAZ2A BID BIN1 BLVRA BMP1 BMP4 BMS1 BOD1 BORCS6 BROX C1orf35 C4BPA CAD CAMK2D CAND1 CAPZA2 CAPZB CASP3 CAVIN1 CBLL1 CBR3 CCDC12 CCDC22 CCDC6 CCDC93 CCDC97 CCN1 CCN4 CCT4 CD2AP CDC34 CDC42EP4 CDH15 CDK2 CEBPB CEBPG CFDP1 CFL2 CGREF1 CHAF1B CHAMP1 CHCHD5 CHD1 CHMP1B CHMP2A CHPF CIAO2B CKAP5 CKM CLIC5 COA4 COA7 COL11A1 COL12A1 COL18A1 COL1A1 COL1A2 COL6A1 COL6A2 COLEC12 COMMD2 COPB1 COPG1 COPG2 COTL1 CPOX CPSF6 CRK CRNKL1 CRTC1 CSE1L CSPG4 CSRP1 CSTB CSTF2T CTSA CUL3 CWC22 CYCS CYRIB CZIB DAPK3 DBI DCPS DCTN3 DDAH2 DDI2 DDX18 DDX42 DDX54 DFFA DHX29 DHX30 DHX33 DHX9 DIDO1 DLST DNAJA1 DNAJB2 DNAJB4 DNAJC17 DNAJC5 DNAJC8 DNM2 DOCK1 DPY30 DPYSL3 DSTN DTD1 DYNC1LI1 DYNLL2 DYNLT1 ECHDC1 EDF1 EDIL3 EEA1 EEF1G EEF2 EFHD2 EHD4 EIF2B4 EIF4E EIF5B ELF1 EMC7 ENDOG ENO3 ENPP4 ENTPD3 ENY2 EPHA2 ESYT1 ESYT2 EXOC1 EXOC2 EXOC3 EXOC4 EXOC8 EXOSC6 EXOSC7 F5 FABP5 FADS2 FAF1 FAH FAM169A FAM50A FAM91A1 FARSA FARSB FAT1 FAT3 FAT4 FAU FBL FGFBP2 FH FHL2 FHL3 FKBP3 FLII FLOT2 FLYWCH2 FN1 FSCN1 FTO FTSJ3 FUCA2 FUNDC2 GAA GADD45GIP1 GALNS GART GBP2 GCA GDI2 GEMIN5 GEMIN6 GGA1 GGA2 GJA1 GLI2 GLO1 GLRX GLS GMFB GNPDA1 GON7 GOT1 GPATCH11 GPC1 GPD2 GRWD1 GSN GSR GSTM3 GSTP1 GTF3C1 GTPBP1 GTPBP4 HDGF HDGFL3 HEBP2 HLTF HMGA1 HMGCS1 HNRNPA0 HNRNPM HSF1 HSP90AA1 HSPA13 HSPA14 HSPB8 HSPG2 IAH1 IDH1 IDI1 IFI16 IFT25 IGF2BP2 IGF2BP3 ILF2 ILF3 IMP3 INPPL1 IPO9 IRF2BP1 IRGQ ISCU ISG15 ITGA4 ITIH2 ITIH3 JMJD6 KANK4 KCMF1 KCTD12 KIF11 KIFC1 KPNA2 KRR1 KTN1 LACTB2 LAGE3 LAMB2 LAMTOR5 LBH LDHA LDHB LGALS3 LGALSL LIMD1 LIPA LIX1L LLPH LRP1 LRRC15 LRRC17 LRRC40 LRRFIP1 LSG1 LSM12 LSM14A LTA4H LTF LTV1 LUM MAFG MAN2B1 MANF MAP4K5 MAPDA MAPRE1 MARS1 MATN2 MAVS MCMBP MDH2 MDN1 ME1 MED27 METTL1 MFGE8 MGST3 MIER1 MIX23 MKI67 MON2 MORC3 MRE11 MRGBP MRPL14 MRPL54 MRTO4 MSH2 MTPN MVP MXRA7 MXRA8 MYLK MYO1C NAB2 NAE1 NANS NAT10 NAXD NCAPD2 NDUFA7 NDUFAF2 NDUFS4 NDUFV3 NFYB NHLRC2 NIFK NLE1 NLN NMNAT1 NOL9 NOP16 NOP2 NOP58 NOTUM NPC1 NPM3 NQO2 NRAS NRBP1 NSMCE3 NUCKS1 NUDT5 NUP153 ORC3 OSBPL11 OSGEP OXCT1 P4HA2 PAK2 PAK4 PANX3 PARP9 PAXX PBK PCBD2 PCNP PCOLCE PDAP1 PDCD11 PDCL PDCL3 PDIA5 PDLIM4 PDS5B PDXP PEBP1 PFDN2 PFDN6 PGAM1 PGM2 PGP PHF2 PHF5A PI15 PIR PKN2 PLCD1 PLCH1 PLEKHO2 PLIN3 PLOD1 PLS3 PNPT1 POLR2B POLR2F PPM1G PPME1 PPP1R10 PPP1R14B PRDX2 PRELP PRKAA1 PRKCA PRPF4 PRPF6 PRRC2A PRXL2A PSAT1 PSIP1 PSMA3 PSMA7 PSMB1 PSMB3 PSMB4 PSMB5 PSMB6 PSMB7 PSMB8 PSMC1 PSMC2 PSMC6 PSMD11 PSMD12 PSME1 PSPC1 PTGDS PTK7 PUM3 PWP2 QSOX1 RAB12 RAB13 RAB1B RAD23B RANBP3 RARS1 RBM12 RBM25 RBM28 RBM4 RBM5 RBM8A RCN1 REXO2 RFC1 RFC2 RIOX1 RO60 RPL13 RPL24 RPL29 RPL32 RPRD1B RPS18 RPS23 RPS25 RPS28 RPS4X RPS8 RPS9 RRM1 RSU1 RTL8C RTRAF RUNX2 RUVBL2 S100A6 SARS1 SCAF4 SCAF8 SCLY SEMA3B SEPHS1 SEPTIN6 SERBP1 SERPINB1 SERPINC1 SERPINE2 SETD7 SH3BGRL SH3BP4 SLC12A2 SLC7A1 SLC8A1 SMARCA5 SMC2 SMC6 SMNDC1 SMPD1 SND1 SNF8 SNTA1 SNU13 SNX15 SNX17 SNX18 SNX3 SNX30 SNX4 SNX5 SNX7 SNX8 SOD1 SPART SPC24 SPR SQLE SRBD1 SREK1 SRI SRP68 SRPRA SRSF1 SRSF5 SRSF7 SSB SSR4 STAM STEAP3 STK26 STK3 STK38 STMN1 STON2 STRAP SUGP1 SULT2B1 SURF6 SYNM TAF5 TALDO1 TBC1D5 TCAF1 TCEA1 TCEAL4 TCERG1 TDRKH TERF2IP TGFBRAP1 THBS1 THOC6 THUMPD1 TIMM22 TKT TMED10 TMED8 TMED9 TMEM63A TMSB10 TOMM6 TOP2A TOR1B TP53RK TPI1 TRA2A TRAPPC1 TRIM3 TRIR TSN TTK TUBA4A TUBB1 TUBB2A TUBB2B TUBB4B TXN TXNRD1 U2AF2 UBA6 UBE2G2 UBE2K UBLCP1 UBR4 UBR5 UBXN4 UBXN7 UCK2 UFL1 UMPS UNC45A UNK USP11 USP47 UTRN VBP1 VCL VPS26C VPS29 VPS35 VTN WARS1 WASF2 WBP11 WDR11 WDR12 WDR3 WDR55 WDR76 WIPF1 WTAP YBX3 YWHAB YWHAE ZCCHC8 ZFR ZHX2 ZNF24 ZNF281 ZNF318 ZNF326 ZRANB2

Column: mmc7.xlsx-Top100_up_OC_vs_IM-Unnamed_1
Genes (99): A2M ACOT11 AFP AIFM2 ANGPTL2 ANKFY1 APOA1 APOE APOM ARF5 ATAD2 ATP5ME ATP5PD B4GAT1 BAZ1B BMP1 CAD CCN1 CDH15 CHD1 CKM CLIC5 COL11A1 COL12A1 COL1A1 DAPK3 DDX54 DSTN EDIL3 F5 FADS2 FAT1 FAT3 FAT4 FSCN1 GGA2 GSTM3 GTPBP4 HMGCS1 IFT25 ITIH2 ITIH3 JMJD6 KIFC1 KRR1 LGALSL LRRC17 LTF LUM MAP4K5 MAPDA MATN2 MFGE8 MKI67 MRTO4 NAT10 NCAPD2 NHLRC2 NOP2 NOTUM PAK4 PANX3 PBK PCOLCE PDCD11 PDS5B PI15 PLCD1 PLCH1 PRELP PSMD12 PUM3 QSOX1 RAB13 RARS1 RBM28 RFC1 RPS23 RPS4X RRM1 SEMA3B SERPINC1 SLC12A2 SNX17 SNX5 SNX8 SQLE SULT2B1 TCAF1 THBS1 TMEM63A TOMM6 TOP2A TUBA4A TUBB2A TUBB4B UNC45A USP47 VTN

Column: mmc7.xlsx-Top100_up_IM_vs_OC-Unnamed_1
Genes (97): ADPRS APEH API5 ARSB ASRGL1 ATOX1 BIN1 BOD1 BORCS6 BROX C1orf35 CAND1 CAPZB CAVIN1 CCDC12 CCDC97 CEBPB CEBPG CFDP1 COA4 COL6A1 COTL1 CRK CYRIB CZIB DBI DFFA DIDO1 DNAJC8 DTD1 EEA1 FABP5 FAH FLYWCH2 GLRX GON7 GOT1 GPATCH11 HDGF HDGFL3 HEBP2 HSF1 IAH1 IPO9 IRGQ KANK4 LAGE3 LBH LGALS3 LLPH LTA4H METTL1 MGST3 MVP MXRA7 NQO2 NUCKS1 PDAP1 PDCL3 PDXP PEBP1 PFDN6 PGM2 PGP PLIN3 POLR2F PPM1G PPP1R14B PRRC2A PSMB5 PSMB7 PTGDS RANBP3 SCAF8 SEPHS1 SEPTIN6 SERPINB1 SH3BGRL SLC7A1 SNX15 SOD1 SRSF1 SRSF5 TALDO1 TBC1D5 THUMPD1 TKT TMSB10 TPI1 TRIR TXNRD1 UBXN7 UNK WASF2 WBP11 WIPF1 ZRANB2

Column: mmc9.xlsx-off_proteins_OB-Unnamed_2
Genes (49): ABHD16A ACSF2 ALDH1L1 ALG11 CHDH COL22A1 COL24A1 CRISPLD1 CTSH DHRS7B DNAJB9 EARS2 EMC3 F10 FABP3 GALNT3 GDF15 GDF6 GHITM GPT2 HCCS HHIP IBA57 LIPG METTL17 MGME1 MTG1 MTIF3 MTO1 NARS2 NCEH1 NDUFAF1 PARS2 PDK1 PDSS2 POLRMT PTGR3 PUSL1 QPCTL RFT1 SIRT3 SLC25A15 SLC30A9 SMPD4 SRPX2 TFB1M THBS3 TP53I11 TST

Column: mmc9.xlsx-off_proteins_OC-Unnamed_2
Genes (9): AKAP12 BCL9 CAV1 CBX6 CCNH CNN1 MORF4L2 PDLIM3 ZNF629
